Paper: PMC12481971
Gene lists read by software from the paper's tables and supplementary files (Rummagene). Names were converted to human gene symbols, whatever the organism studied; row order is not kept.

Column: 12864_2025_12090_MOESM2_ESM.xlsx-Human-Gene
Genes (155): ACRV1 ACTA2 AEBP1 AIF1 AMH BCL6B BEX1 BRDT C19orf84 C1QA CALR CD14 CD163 CD34 CD3D CD52 CD63 CD68 CD69 CD74 CELF4 CFD CNN1 CPEB1 CRIP1 CSF1R CXCL12 CXCR4 CYP1B1 DCN DEFB119 DLK1 DMRT1 DMRTB1 DNMT1 DUSP5 EGR4 ENHO EPAS1 EPPIN ETV5 FATE1 FGFR3 FSD1 GATA1 GATA4 GFRA1 GLI1 GNG11 GUCY1B1 HBA2 HBG1 HBG2 HLA-B HLA-DRA HLA-DRB1 HSD17B3 HSD3B1 HSD3B2 ID2 ID4 IGF1 IGF2 IGFBP3 IGFBP5 INHBA INSL3 KIT KLF2 LHX9 LIN28A LIN7B LYZ MAGEB2 MAML1 MCAM MGP MKI67 MORC1 MSL3 MYH11 MYL6 MYL9 NANOS2 NANOS3 NCOR2 NEGR1 NHERF2 NIBAN1 NOC4L NOSTRIN NOTCH3 NOTCH4 NR2F2 PALMD PECAM1 PIWIL1 PIWIL4 PLPPR3 PLPPR5 PODXL2 POSTN POU2F2 PRM1 PRM2 PRM3 PRND PTCH1 PTGDS PTRHD1 RAC3 RAD51 RGS1 RGS14 RHOXF1 RHOXF2 SALL4 SF1 SFRP1 SH2B2 SMN1 SMOC1 SOHLH1 SOHLH2 SOX9 SPAG6 SPARCL1 SPATA3 SPO11 STAR STK31 STRA8 SURF2 SYCP3 TCF3 TGFBR2 TIE1 TNP1 TNP2 TPM1 TPM2 TPM4 TSPAN33 TSSK6 TUBA3D TYROBP UCHL1 UTF1 VIT VWF WFDC1 WFDC2 WT1 ZBTB16 ZPBP

Column: 12864_2025_12090_MOESM2_ESM.xlsx-Monkey-Gene
Genes (74): ACRV1 ACTA2 AKAP14 AMH AURKA BEND4 BRDT CATSPER3 CD3D CD52 CD69 CD83 CENPU CFD CHD5 CLU COL1A2 COL4A1 CRIP2 CRISP2 CXCL12 CYP11A1 DAZL DCN DMC1 DMRT1 FMR1 GFRA1 H1-7 ID2 ID4 IGF1 IGF2 IGFBP7 INHBA INSL3 ITGA1 L1TD1 LYZ MORC1 MYH11 MYL6 MYL9 MYO1B NME5 NR2F2 NR6A1 OAZ3 PECAM1 PIWIL1 PRM2 RAD51AP2 RUNX2 SELE SFRP1 SFRP2 SOHLH1 SPAG6 SPARC SPATA19 SPATA3 SPDYA STEAP4 SYCP3 TAGLN TNP2 TPPP2 TSSK6 TYROBP UCHL1 UTF1 VWF WT1 YBX2
